Paper: PMC10613109
Source: Rummagene, which extracts columns of genes from supplementary tables. Genes are given as human symbols even where the study used another organism, and not in the table's order.

Column: fpsyg-14-1234305.nxml--Construct; fpsyg-14-1234305.nxml--Unnamed_0
Caption: The accepted threshold values for CR and AVE are 0.**7**  Pearson correlations among variablesSKIACHKNOESCENTSOCFBATTSNSATIDEINT
Genes (7): IDE, INTU, SAT1, SKI, UBXN11, FGFR3, COL18A1
